Paper: PMC12395761
Gene lists read by software from the paper's tables and supplementary files (Rummagene). Names were converted to human gene symbols, whatever the organism studied; row order is not kept.

Column: 13229_2025_675_MOESM7_ESM.xlsx-RNAseq_mICD-WT-GeneSymbol
Genes (2158): ABCC4 ABCD2 ABCF1 ABHD1 ABHD11 ABHD17C ABHD4 ABI2 ABL2 ABLIM3 ABTB2 ACAA1 ACACA ACAD11 ACADS ACADVL ACAN ACOT11 ACP2 ACR ACSBG1 ACSL5 ACSL6 ACSS2 ACTN1 ACTN2 ACTR3 ACVR1C ACVR2B ACYP1 ADAM10 ADAM15 ADAM19 ADAM23 ADAM9 ADAMTS1 ADAMTS18 ADAMTS20 ADAMTSL5 ADARB1 ADCK1 ADCY3 ADCY6 ADCY7 ADD2 ADGRA3 ADGRB3 ADGRF4 ADGRG6 ADGRL3 ADGRL4 ADH5 ADISSP ADORA2A ADPRM AFAP1L1 AFF2 AFF3 AGA AGAP1 AGAP2 AGAP3 AGBL4 AGL AGMAT AGO2 AHI1 AIDA AIFM3 AIM2 AJAP1 AK3 AKAIN1 AKAP11 AKAP12 AKAP13 AKIRIN1 AKR1B10 AKT2 ALDH18A1 ALDH1A1 ALDH1B1 ALDOB ALDOC ALG1 ALG10 ALG2 ALPK1 ALPL ALS2CL AMOT AMPD2 AMZ1 ANGPTL6 ANK1 ANKRD12 ANKRD28 ANKRD35 ANKRD44 ANKRD63 ANKS1B ANO10 ANTXR2 ANXA11 ANXA4 ANXA5 ANXA6 AP2A2 AP2S1 APBA1 APBB1 APBB2 APC2 APEX1 APLN APLP1 APOL2 APRT ARAF ARC ARF3 ARHGAP22 ARHGAP26 ARHGAP29 ARHGAP31 ARHGAP33 ARHGAP42 ARHGEF15 ARHGEF19 ARHGEF26 ARHGEF37 ARID1A ARID4A ARK2C ARL2BP ARL4C ARL6 ARMC5 ARMC8 ARMCX3 ARMCX4 ARMH4 ARPP19 ARRDC2 ASAP1 ASB13 ASB3 ASCC3 ASIC1 ASIC2 ASIC4 ASPG ASRGL1 ASS1 ASTN1 ASTN2 ASXL1 ATAD2 ATF7IP ATG12 ATG4D ATG9B ATN1 ATP10D ATP1A2 ATP1B3 ATP2B4 ATP6V0A2 ATP6V1B2 ATP7A ATP8A1 ATP9A ATRNL1 ATXN10 AUTS2 AVPI1 AXL B2M B3GALT1 B3GALT2 B3GALT4 B3GAT1 B3GAT2 B4GALNT3 B4GALNT4 B4GALT6 B4GAT1 BABAM2 BACE1 BAD BAG3 BAG4 BAIAP3 BANK1 BBLN BBS9 BCAN BCAP31 BCHE BCL11B BCL2L1 BCL7A BCL9 BCL9L BCOR BCR BEAN1 BEGAIN BEX2 BEX3 BEX4 BICRA BICRAL BLTP2 BMAL1 BMAL2 BMS1 BNC2 BNIP5 BOK BORA BPNT1 BRAF BRAP BRCA2 BRD10 BRD9 BRINP1 BRINP2 BRINP3 BRPF3 BTBD10 BTBD17 BTBD3 BZW2 C11orf24 C11orf58 C14orf119 C17orf100 C17orf75 C19orf44 C1QB C1QBP C1QL3 C1QTNF4 C2CD2L C2CD4C CA14 CA2 CA8 CABIN1 CACNA1C CACNA1D CACNA1H CACNA2D3 CACNA2D4 CACNG4 CACNG8 CADPS2 CALB2 CALHM2 CALR CALY CAMK1 CAMK2B CAMK4 CAMKK2 CAMKV CAPN1 CAPN2 CAPN5 CARF CARM1 CASKIN1 CASP1 CASP9 CASQ2 CAST CAT CATSPERZ CBARP CBFB CBLN2 CBLN4 CBR3 CBX5 CBY1 CCDC106 CCDC112 CCDC13 CCDC157 CCDC171 CCDC177 CCDC190 CCDC3 CCDC59 CCDC82 CCDC85C CCDC88C CCHCR1 CCL27 CCND2 CCND3 CCNE2 CCNG1 CCNG2 CCNY CCSAP CD200 CD200R1L CD274 CD302 CD47 CD63 CD83 CDADC1 CDC123 CDC25A CDC42EP1 CDC42EP2 CDC42EP3 CDC42SE1 CDC7 CDH13 CDH19 CDHR1 CDK16 CDK2AP1 CDK5 CDK6 CDK9 CDKL3 CDKN1C CDON CDR2 CDR2L CDS1 CDS2 CDYL CEACAM1 CELF1 CELF2 CELF3 CELF4 CELF5 CELF6 CELSR2 CEND1 CENPE CEP120 CEP170 CEP170B CEP295 CEP350 CEP63 CEP83 CERK CERS4 CFAP141 CFAP20DC CFAP251 CFAP46 CFAP90 CGN CGRRF1 CHD3 CHD5 CHD7 CHN1 CHN2 CHRD CHRDL1 CHRM1 CHST3 CIAO3 CIART CIB1 CIB2 CIRBP CISH CLCN1 CLCN2 CLCN6 CLIC4 CLIP2 CLIP4 CLMP CLN5 CLVS2 CLYBL CMAS CMC1 CMPK2 CMSS1 CMTM4 CNIH2 CNIH3 CNN3 CNOT12 CNOT6 CNOT6L CNRIP1 CNTLN CNTN1 CNTN2 CNTN4 CNTN6 CNTNAP2 CNTNAP3 CNTNAP4 COA4 COA5 COCH COG4 COL20A1 COL5A1 COL6A1 COL6A2 COL7A1 COPS5 CORO1C CORO6 CORT COTL1 COX14 COX5A COX6A2 COX7A2L CPLX1 CPLX2 CPNE4 CPNE5 CPPED1 CPSF2 CPT1A CPT2 CRACD CRACDL CRACR2A CREB3L2 CREG1 CREG2 CREM CRHBP CRISPLD1 CRLF2 CRMP1 CROT CRPPA CRTAP CRTC1 CRY1 CRYZL1 CSF2RA CSF3R CSGALNACT1 CSH1 CSMD3 CSPG5 CSRP1 CSTF2 CTBP2 CTDSPL CTDSPL2 CTH CTNND1 CTSB CTSD CTSV CTU1 CTXN1 CTXN2 CTXND1 CUL4B CUTA CWF19L1 CXCL14 CYB561 CYBC1 CYLD CYP11A1 CYP39A1 CYP4V2 CYRIB CYTH2 DAAM2 DACH1 DAZ1 DBI DBP DCAF11 DCBLD2 DCLK2 DCUN1D4 DCXR DDHD1 DDIT4L DDT DDX19B DDX41 DDX6 DDX60 DEAF1 DECR2 DEGS1 DEK DENND1A DENND2B DENND4C DENR DEXI DGAT2 DGKG DHCR24 DHRS1 DHRS11 DHX16 DHX9 DIAPH1 DIO2 DIPK1A DIPK1C DIS3L DIS3L2 DISC1 DISP2 DISP3 DKKL1 DLEC1 DLEU7 DLG1 DLG2 DLG5 DLST DMP1 DMRTC1 DMTF1 DNA2 DNAAF11 DNAAF19 DNAH1 DNAH14 DNAH2 DNAI4 DNAJB2 DNAJB5 DNAJC21 DNAJC28 DNAJC3 DNMT1 DOC2A DOC2B DOCK1 DOCK3 DOCK5 DOK3 DOK7 DORIP1 DPH5 DPH6 DPYSL2 DPYSL5 DRD1 DROSHA DSCAML1 DTD1 DTL DTWD1 DTX3L DUS1L DUSP11 DUSP14 DUSP26 DUSP3 DUSP4 DUSP8 DYNLL1 DYRK1A DZANK1 DZIP1 DZIP3 E2F3 E2F4 EAPP EBAG9 EBF4 ECI1 EDN1 EDNRA EDNRB EEA1 EEF2 EEIG2 EFCAB6 EFCAB7 EFHC2 EFHD1 EFR3A EHBP1 EIF1 EIF2AK2 EIF2B2 EIF4G1 EIF4G2 EIF5A2 ELAC1 ELAC2 ELAPOR2 ELFN2 ELMO2 ELOVL1 ELOVL4 ELOVL5 EMB ENDOG ENO3 ENPP2 ENTPD3 ENTPD5 ENTPD6 ENTREP2 ENY2 EPB41L5 EPHA8 EPM2A EPOR EPS8 EPS8L2 ERAP1 ERI3 ERLEC1 ESAM ESD ESRRA ESYT1 ETS2 ETV4 ETV5 EVC EVL EWSR1 EXTL3 EZR F3 FAAP24 FABP7 FADS6 FAHD1 FAM107A FAM107B FAM110B FAM114A2 FAM117B FAM131A FAM13B FAM162A FAM163B FAM169A FAM171B FAM181B FAM194C FAM20B FAM76A FAM81A FAR2 FASTKD5 FAT2 FAT3 FBH1 FBN2 FBXL16 FBXL17 FBXO2 FBXO27 FBXO44 FBXO47 FBXO48 FCER1G FCGR2A FCHSD1 FCSK FDFT1 FDPS FEM1B FER FERMT2 FEZ2 FGD3 FGF1 FGF10 FGF9 FGFR2 FGFR3 FGFRL1 FHAD1 FHDC1 FHIP1B FHL1 FHOD1 FITM2 FKBP14 FKBP4 FKBP8 FKTN FLOT1 FLRT3 FLT3 FMN1 FMNL1 FNDC3B FNIP2 FOCAD FOLH1 FOXJ3 FOXK1 FRMD3 FRMPD1 FRY FSCN1 FSTL1 FSTL4 FTO FUS FXYD6 FZD10 G0S2 G6PD GAA GABRA3 GABRA5 GABRB1 GABRG3 GALNS GALNT16 GALT GAN GAP43 GAS7 GASK1B GATAD2B GBE1 GBP7 GCFC2 GCNT2 GCNT4 GDAP2 GDF11 GET1 GFOD1 GGNBP2 GGT7 GHITM GIT1 GLB1 GLCE GLIPR2 GLMP GLRA2 GLRX GLT1D1 GLUL GMEB1 GMPPB GMPS GNAZ GNB1 GNB2 GNB4 GNB5 GNG11 GNG2 GNG4 GNPDA2 GOLM1 GON7 GORAB GPBP1L1 GPD1L GPD2 GPLD1 GPR12 GPR161 GPR176 GPR26 GPR27 GPR37L1 GPR45 GPR83 GPR88 GPRASP1 GPRASP2 GPRIN1 GPRIN2 GPRIN3 GPSM1 GPT GPX1 GRAMD2B GRB10 GREB1 GRIA1 GRIA3 GRIA4 GRID1 GRID2 GRIK2 GRIK4 GRIK5 GRIN2B GRIN3A GRM1 GSDMD GSK3B GSPT2 GSR GSS GSTM5 GTPBP3 GUF1 GUK1 GUSB H1-0 H1-3 H2BC21 H2BC7 H4C12 H4C13 H4C14 HADH HADHA HADHB HAGHL HAPLN4 HAUS6 HBEGF HCN3 HDAC5 HDGFL3 HEATR1 HECTD4 HEG1 HERPUD1 HEXA HEXIM1 HHATL HIC2 HIGD2A HLA-C HLA-E HLCS HMCN1 HMGCLL1 HMGN2 HMGN3 HNRNPA3 HNRNPD HNRNPK HNRNPL HNRNPR HNRNPUL2 HOOK1 HP1BP3 HPCAL4 HPSE HR HRH1 HRH3 HS3ST5 HS6ST3 HSD17B12 HSDL1 HSDL2 HSPA12A HSPA4L HTR7 HTRA1 HYCC1 IAH1 ICA1 ICA1L ICAM5 ICMT ID4 IDNK IFFO1 IFITM10 IFNGR2 IFT38 IGBP1 IGFBP2 IGFBP7 IGFN1 IGL IGLON5 IGSF21 IGSF8 IGSF9B IKZF4 IL10RA IL10RB IL11RA IL18 IL18BP IL1RAPL1 IL4R IL6ST ILF3 IMPA2 IMPACT INA INIP INPP4A INPPL1 INTS7 IRAK2 IREB2 IRF2BPL IRF3 IRF9 IRGM IRS2 ISLR2 ITCH ITFG1 ITGA10 ITGA6 ITGA8 ITGB1 ITGB5 ITM2C ITPK1 ITPR2 ITPRID2 IVD JADE1 JAK1 JAK3 JAM2 JAZF1 JDP2 JPH1 JPH4 KANK1 KANK4 KAT14 KAT7 KAZALD1 KBTBD11 KBTBD4 KCNA1 KCNA4 KCNA6 KCNAB3 KCNB2 KCND2 KCNF1 KCNG4 KCNJ10 KCNJ16 KCNJ3 KCNK1 KCNK12 KCNK4 KCNK9 KCNMB4 KCNS1 KCNS2 KCTD21 KDM3A KDM7A KDR KHDRBS1 KIAA0232 KIAA0825 KIAA1328 KIAA1614 KIF13A KIF13B KIF1C KIF5A KIFAP3 KIFBP KIRREL2 KLF11 KLF13 KLF16 KLF7 KLHDC1 KLHDC10 KLHDC7A KLHL25 KMT2A KMT2D KMT2E KMT5A KNDC1 KNOP1 KPNA3 KRT77 KSR2 KY KYAT3 L1CAM L3MBTL3 LAMA4 LAMP1 LAMP5 LANCL2 LAP3 LAPTM4A LAPTM4B LARP6 LASP1NB LATS2 LAYN LCAT LCLAT1 LCOR LCORL LCT LDB2 LDHB LDHD LDLR LDLRAP1 LENG8 LFNG LGI3 LGR6 LHFPL2 LHX6 LIFR LIG1 LIG3 LIMD1 LIPE LLPH LMO1 LMTK3 LONRF2 LONRF3 LPL LRGUK LRRC10B LRRC3 LRRC32 LRRC38 LRRC40 LRRC42 LRRC4B LRRC57 LRRCC1 LRRK2 LSM11 LSM6 LSR LSS LTBP1 LUZP1 LUZP2 LY6E LY6H LYNX1 LZTR1 MACO1 MAD1L1 MAF MAG MAMDC2 MAN1A2 MAN1B1 MANF MAP1S MAP2K1 MAP2K3 MAP3K14 MAP3K20 MAP3K9 MAP4K2 MAPK9 MAPRE2 MAPT MARCHF11 MARCHF2 MARCHF6 MARCKSL1 MARK2 MAST1 MAX MBD3 MBD5 MBD6 MBOAT7 MCC MCF2 MCFD2 MCHR1 MCM6 MCM8 MCTP1 MCTP2 MDGA1 MDGA2 MEAF6 MECP2 MED23 MED26 MED28 MEDAG MEF2D MEGF10 MEI1 MEST MET METRN METRNL METTL14 METTL25 METTL6 METTL9 MFAP3 MFN1 MFSD2A MFSD8 MGAT5B MICAL1 MICAL2 MID2 MINAR2 MITF MKNK1 MKRN1 MLC1 MLLT1 MLXIP MMD MMP16 MORC2 MOXD1 MPC2 MPG MPHOSPH10 MPHOSPH8 MPI MPPED1 MPPED2 MPV17 MPV17L MRAS MRNIP MROH1 MROH7 MRPL24 MRPL34 MRTFB MSL1 MSL2 MSRB1 MSRB2 MSRB3 MT1E MTCH1 MTFP1 MTFR1 MTHFSD MTMR11 MTUS1 MXD1 MYCL MYD88 MYEF2 MYH7 MYH9 MYL4 MYNN MYO19 MYO1B MYO1E MYO1F MYO5C MYT1L N4BP1 N4BP2L1 N4BP3 NAA15 NADK NADSYN1 NAGK NALCN NANOS1 NAP1L5 NAT14 NAV1 NBEA NBR1 NCALD NCAM1 NCAN NCKIPSD NCOA6 NDE1 NDN NDRG1 NDRG2 NDST1 NDUFS2 NECTIN2 NECTIN4 NEDD4L NEDD9 NEFH NEFL NEFM NELL1 NET1 NEURL1 NEURL1B NEXMIF NF1 NF2 NFIL3 NFKBIE NFKBIL1 NHSL2 NICOL1 NISCH NKAIN2 NKIRAS1 NLGN3 NLK NME7 NOB1 NOC2L NOL3 NOL4L NOL7 NOL8 NOP58 NOP9 NOVA1 NOVA2 NPC2 NPR3 NPSR1 NPY NPY1R NR1D1 NR1D2 NR2C2 NREP NRIP2 NRN1 NRXN3 NSG1 NSG2 NSUN4 NT5C1A NTNG2 NTRK3 NTSR1 NTSR2 NUB1 NUBP2 NUCKS1 NUDCD3 NUDT11 NUDT12 NUDT22 NUDT8 NUP107 NUP155 NUPR1 NWD1 NXPH3 OBSCN OCIAD2 OCLN OCRL OGDHL OLFM1 OLFML1 OLFML2B OLFML3 OLIG2 OPRK1 OR10AD1 OR51E2 ORAI2 ORAI3 ORC3 OSBP2 OSBPL5 OSBPL6 OSTF1 OTOF OTUD3 OXCT1 OXR1 P2RX3 P2RX4 PACS1 PACSIN2 PAG1 PAK1 PAK3 PALM PALM2AKAP2 PAMR1 PANK1 PAPLN PAQR3 PAQR4 PAQR7 PAQR8 PAQR9 PARVA PATJ PBX1 PBXIP1 PC PCBD2 PCBP2 PCBP3 PCDH10 PCDH11X PCDH17 PCDH20 PCDH7 PCDH8 PCDHB6 PCDHGC4 PCED1B PCF11 PCM1 PCNX1 PCSK1 PCSK4 PCYT2 PDE1B PDP1 PDS5B PDXP PDZD4 PDZRN3 PEDS1 PEG10 PEX11A PEX19 PEX26 PFKFB3 PFKL PFKM PGAM2 PGAP1 PGK1 PHACTR1 PHACTR3 PHB1 PHETA1 PHF21A PHKA1 PHKB PHOSPHO1 PHOSPHO2 PHTF1 PHYH PHYHIP PIANP PIGT PIGW PIGZ PIK3IP1 PIK3R3 PIM1 PIP5K1B PIP5KL1 PITHD1 PITPNM3 PITRM1 PJA1 PKIA PKIG PKN1 PKNOX2 PLA2G5 PLA2G7 PLAT PLCB3 PLCB4 PLCD1 PLCD3 PLCL2 PLCXD2 PLEKHA2 PLEKHA4 PLEKHB1 PLEKHG1 PLEKHG4 PLEKHM3 PLEKHO2 PLK4 PLOD1 PLPPR1 PLPPR2 PLPPR3 PLVAP PLXNA2 PLXNA3 PM20D2 PMEPA1 PMM2 PMP22 PMPCB PMVK PNCK PNMA1 PNMA8A PNMA8B PNPLA3 PODXL POFUT2 POFUT3 POGK POGZ POLB POLD3 POLG POLH POLI POLL POLM POLR1E POLR3H POMP POP5 POU2F2 PPFIA4 PPIE PPIH PPIL4 PPM1K PPM1L PPME1 PPOX PPP1R12B PPP1R14C PPP1R16B PPP1R1B PPP1R3C PPP1R3F PPP1R7 PPP1R9A PPP2R1A PPP2R1B PPP2R2A PPP2R3A PPP2R5C PPP6R1 PQBP1 PRAMEF1 PRCP PRDX2 PRDX5 PRDX6 PRELID3A PRIMA1 PRKAB2 PRKAR1A PRKCA PRKCG PRKCH PRKN PRL PRMT8 PRPSAP1 PRR12 PRR13 PRR3 PRR7 PRRC2B PRRT4 PRSS12 PRSS23 PRSS36 PRTG PRUNE1 PSAT1 PSD PSME4 PTAR1 PTBP2 PTCD3 PTCHD1 PTK2B PTK7 PTOV1 PTPA PTPRK PTPRN2 PTPRS PTPRT PTPRU PTTG1 PUM1 PUM2 PURB PWP2 PXYLP1 PYGM QDPR QPCT QTGAL R3HCC1L R3HDM1 RAB26 RAB29 RAB31 RAB34 RAB37 RAB42 RAB5B RABGAP1L RAD21 RAD23A RAD51D RALB RALGPS1 RAMP1 RANBP10 RANBP17 RAP2B RAPGEF4 RAPGEFL1 RASAL1 RASGEF1A RASGEF1C RASGRF1 RASGRP2 RASL10A RASL11B RASSF2 RASSF8 RBBP8 RBL2 RBM17 RBM19 RBM27 RBM28 RBM3 RBM8A RBMS1 RCAN1 RCC1L RCC2 RCE1 RCOR2 RDM1 REEP1 REEP3 RELL2 REM2 RESP18 RETSAT REV3L REXO4 RFFL RFK RGS12 RGS16 RGS4 RGS5 RGS7BP RGS8 RGS9 RHBDD2 RHBDL1 RHOJ RHOQ RHOT1 RIC8B RIDA RIF1 RIGI RIMBP2 RIMBP3 RIMKLB RIMS1 RIMS4 RITA1 RMDN2 RMND5B RNF130 RNF152 RNF182 RNF207 RNF213 RNF214 RNF39 RNF44 RNMT ROBO3 ROGDI RPAP2 RPL13 RPL13A RPL15 RPL17 RPL19 RPL22L1 RPL23 RPL27A RPL8 RPLP1 RPLP2 RPRM RPS17 RPS2 RPS25 RPS27 RPS6KA5 RPS7 RREB1 RSF1 RSPH9 RSPO1 RTF2 RUNDC3B RWDD2A RYR1 S100A1 S100A10 S100A13 S100B S100PBP S1PR1 S1PR3 SACK1H SACS SALL1 SAMD1 SAMD12 SAMD14 SAMD8 SAP18 SARAF SAT1 SBSN SCD SCLT1 SCN1A SCN1B SCN2A SCN3A SCN3B SCN7A SCNN1A SCRG1 SCRN1 SCRN2 SDC3 SDC4 SDCBP SDK2 SEC31A SEC61A1 SEL1L3 SELENOP SEMA3C SEMA3F SEMA4D SEMA7A SENP7 SEPTIN3 SERF2 SERINC3 SERINC5 SERP2 SERPINA3 SERPINH1 SERPINI1 SESN2 SESN3 SESTD1 SETD1B SETD7 SEZ6 SF1 SFT2D2 SFXN1 SFXN5 SGIP1 SGPP2 SGSM1 SGSM2 SGSM3 SGTB SH2B3 SH2D4B SH2D5 SH3BGRL2 SH3BP1 SH3GL2 SH3GL3 SH3GLB2 SH3RF1 SHANK1 SHC1 SHC2 SHC4 SHISA7 SHISAL1 SHROOM2 SIAE SIGMAR1 SIK3 SIRPA SIX4 SKA2 SKAP2 SKI SLA SLC10A7 SLC16A4 SLC16A7 SLC16A9 SLC17A8 SLC1A2 SLC20A2 SLC22A15 SLC22A23 SLC23A3 SLC24A4 SLC25A18 SLC25A23 SLC25A37 SLC25A39 SLC25A5 SLC26A8 SLC29A3 SLC33A2 SLC35E2B SLC35F1 SLC37A2 SLC38A2 SLC38A3 SLC39A12 SLC39A14 SLC39A7 SLC40A1 SLC44A1 SLC48A1 SLC4A8 SLC50A1 SLC5A5 SLC5A7 SLC66A2 SLC6A6 SLC6A8 SLC7A10 SLC7A3 SLC8A2 SLC9A6 SLC9A9 SLCO1C1 SLIT1 SLIT2 SLITRK4 SLITRK5 SMAD2 SMAP2 SMARCA2 SMARCAL1 SMARCD3 SMC3 SMG7 SMIM12 SMIM14 SMIM15 SMIM17 SMOX SMYD2 SMYD3 SND1 SNRPN SNX24 SNX33 SNX9 SOAT1 SOCS5 SOD2 SORBS3 SOWAHB SPAG6 SPARCL1 SPATA6L SPECC1 SPHKAP SPIN1 SPOCK1 SPRY4 SPRYD7 SPTB SPTBN5 SPTSSB SRC SREBF2 SRR SRRM2 SRRT SRSF2 SRSF5 SRXN1 SSBP2 SSH2 SSH3 SSX2IP ST6GAL1 ST6GALNAC3 ST6GALNAC4 ST8SIA3 ST8SIA4 STAB1 STAG1 STAMBP STAR STARD5 STARD8 STARD9 STAT4 STAT6 STC1 STEAP2 STK3 STK32A STK32C STMN1 STOX1 STRA6 STXBP5L SUB1 SUMO3 SUN1 SUPT6H SURF6 SUSD2 SUV39H1 SUZ12 SV2B SYDE1 SYN3 SYNDIG1 SYNDIG1L SYNGAP1 SYNJ1 SYNPR SYPL2 SYT16 SYT17 SYT2 SYT5 SYT9 SYTL1 TAB3 TAC1 TACO1 TACR1 TADA1 TAF13 TAFA1 TAGLN2 TAMALIN TAMM41 TANC1 TANGO2 TAOK2 TAP1 TAP2 TARS1 TASOR TAX1BP1 TBC1D13 TBC1D15 TBC1D19 TBC1D22B TBC1D24 TBC1D32 TCAP TCERG1L TCF19 TCF20 TCN2 TCTN3 TDRKH TECR TEF TEK TERF2 TESK2 TEX30 TGFBR2 TGM3 THBS2 THEM6 THRA THRSP THSD1 THSD7B TIE1 TIFA TIMM29 TIMP4 TIPARP TIPE1 TIPIN TLCD1 TLN2 TLR3 TLR4 TM4SF1 TM9SF4 TMA7 TMBIM1 TMC6 TMED8 TMEM108 TMEM120A TMEM129 TMEM130 TMEM132D TMEM144 TMEM163 TMEM176B TMEM177 TMEM183A TMEM184C TMEM185A TMEM200B TMEM201 TMEM208 TMEM209 TMEM229A TMEM237 TMEM25 TMEM260 TMEM9 TMEM94 TMOD2 TMT1A TMTC1 TMTC2 TMTC4 TMX4 TNFAIP6 TNFRSF11A TNFRSF12A TNFRSF19 TNFRSF25 TNNC1 TNR TOMM20 TOMM34 TOP1 TOR3A TOR4A TOX TOX2 TP53INP2 TPCN2 TPD52 TPM3 TPM4 TPRG1L TPT1 TPTE TRAF2 TRAF6 TRAP1 TRAPPC5 TRERF1 TRIB2 TRIM11 TRIM17 TRIM2 TRIM21 TRIM23 TRIM56 TRIM62 TRIM67 TRIP10 TRIP11 TRIP4 TRMT2B TRPC6 TRPC7 TRPM2 TRPM3 TRPM6 TRPT1 TRUB1 TSC22D3 TSC22D4 TSG101 TSLIG2 TSN TSPAN11 TSPAN12 TSPAN31 TSPAN5 TSPAN9 TSPYL2 TSR1 TSR2 TST TTC17 TTC39B TTF2 TTL TTLL11 TTPAL TUB TUBA8 TUBB TUBD1 TUBGCP2 TULP4 TUSC3 TUT4 TVP23A TXNDC16 TXNL4B TXNRD1 U2SURP UBASH3B UBE2I UBE2K UBE3A UBL3 UBQLN2 UBTD1 UCHL1 UGGT1 UGP2 UNC13A UNC13B UPP2 UQCC5 URB1 USO1 USP11 USP2 USP29 USP35 VAMP1 VAMP2 VAT1L VAV3 VCPKMT VEGFA VEZT VGLL3 VMP1 VOPP1 VPS13B VPS33A VRK1 VRK2 VSIG10 VSIR VSTM2A VSTM2L VTI1B VWA3A VWA5A VWA5B2 VWC2 WASF1 WBP1 WDR17 WDR31 WDR41 WDR54 WDR55 WDR6 WEE1 WLS WNK1 WNT2 WRN XBP1 XIAP XKR4 XRN1 XTBD1 YBX1 ZBED3 ZBTB12 ZBTB25 ZBTB34 ZBTB44 ZBTB7B ZBTB7C ZBTB9 ZC2HC1C ZC3H12B ZC3H4 ZC3H6 ZC4H2 ZCCHC12 ZCCHC14 ZCCHC18 ZCCHC2 ZCCHC24 ZDHHC15 ZDHHC2 ZDHHC23 ZDHHC24 ZDHHC5 ZER1 ZFP2 ZFP92 ZFX ZFYVE28 ZMYM3 ZMYND11 ZNF212 ZNF23 ZNF236 ZNF25 ZNF28 ZNF280B ZNF292 ZNF302 ZNF316 ZNF317 ZNF367 ZNF41 ZNF426 ZNF483 ZNF490 ZNF493 ZNF512 ZNF512B ZNF532 ZNF573 ZNF583 ZNF608 ZNF653 ZNF655 ZNF668 ZNF687 ZNF700 ZNF704 ZNF713 ZNF813 ZNF831 ZNF845 ZNF853 ZSWIM8
